Paper: PMC12394097 (part 3 of 5)
Source: Rummagene, which extracts columns of genes from supplementary tables. Genes are given as human symbols even where the study used another organism, and not in the table's order.

Column: 12672_2025_2630_MOESM1_ESM.xls-table5-Unnamed_28
Genes (135): PCCB, AIRE, ADIPOQ, CASP3, IFNA17, CNOT7, ITGA7, HLA-DQA1, NEFH, SNAP25, GSTA2, APEX2, PERP, CUL2, DMD, PSMB3, POLR3G, BEX3, UGT2B11, ABCB4, COX7A1, HMGCS1, DOT1L, RB1, PLA2G2A, POLR2D, DVL3, SEC61G, VPS28, IL5, GPI, JAM2, HCST, GTF2E2, DLAT, PDPK1, UBE2R2, CYP2C8, C1QC, ADCY1, ITPKA, ALDOB, ALG8, CCKBR, ITPR3, CHDH, PLA2G2F, PSENEN, POLD2, UGT1A3, DAAM2, GSK3B, IFNA13, KRAS, TUBA3D, ALDH3A2, MARS2, CANT1, AKT2, PAFAH1B2, SUCLG1, CALML5, ACOX3, STAT5A, FLT3, TCF7L2, ENO1, TNFRSF1A, AKT1, RPS6KA2, DNALI1, MYL6, GNB3, MAPK3, GNAI2, SOS1, ABCB9, IL12A, GLA, DGKQ, FCGR2B, ACACA, CGA, JAK1, SPRED1, POLD1, SMAD4, MAPK1, UGT1A7, RPS6KB2, UGT2B10, NDUFA3, MYC, ST3GAL2, CHP2, CAB39, TOP3B, GALT, ABL2, SUCLA2, UBE2G1, LTBR, STAG1, CBS, CACNA2D3, ALDH18A1, ASPA, CAD, WNT9B, CDH1, C8B, MAP2K3, RPL26, TFRC, TCF7, FGF14, IMPA2, COL4A6, NCK1, UGT1A4, OR11G2, PRKACA, KIR3DL2, LAMB2, HLA-DPB1, MAPK13, F11, CD22, IKBKB, UGT2A3, IRS2, BRAF, PIK3R5, HEMK1, MAGOHB

Column: 12672_2025_2630_MOESM1_ESM.xls-table5-Unnamed_29
Genes (132): ST3GAL1, ALOX12, PRKACB, JAK2, ACSL5, MAT1A, GNE, PIP5K1A, PSMC5, ALG2, NOD2, TENT4A, CSNK2A1, RPL24, NCK1, UGT2B15, ITGA11, NFATC4, HIBCH, GAD1, SSBP1, ATP6V1H, PLA2G5, WNT7A, AP1B1, VEGFD, SUCLA2, CBS, TLR5, ATP6V0A2, NTSR1, LAMB3, ITPKB, POLR2C, HSPA1A, USE1, PKM, ACTG1, NDUFA1, MDH1, CYP2C9, GRIA1, ALDH5A1, HLA-DRB4, ADH1A, LRP1, RPS6KA3, IKBKB, PRKX, RNASEH2A, CD79B, ETNK2, CHMP2B, GADD45G, AKT2, SMAD4, PTK2, ITGB7, MAPK3, ACACB, NCR2, UGT1A4, GSR, CD79A, NPY1R, RXRA, TNFRSF1A, LCMT1, POLR2L, SHH, MAPK1, FGF17, SAT1, MAP2K1, ALDH2, ADCY3, POLR3F, POLR3B, NFAT5, JAG2, RAC1, PIAS2, MTMR7, CASP3, HLA-G, ALDH7A1, CARS1, PIK3R5, C8A, IFNA14, GRB2, PLA2G4E, CACNA1C, AMPD1, TCF7L2, NSD2, ATP1A3, PLA2G2D, OR11L1, PLK1, SMAD2, CYP3A7, CFL2, ITGA5, ITPA, AMACR, CCL15, IL10, HSPA8, TBL1XR1, MDM2, COP1, PIGR, ACER1, CD22, LIG3, HLA-DQB1, PLA2G4A, TAF4B, POLD2, UGT2B7, CALML5, CACNA1D, COX7A2, PLA2G12B, CFTR, CTLA4, WARS2, TKFC, CACNA2D3, UGT1A1, MAPK12

Column: 12672_2025_2630_MOESM1_ESM.xls-table5-Unnamed_30
Genes (133): TAF6, VAV2, SV2C, CSF2, POLR3F, UGT1A3, STAT5B, OR5P2, MAP2K7, CYP3A7, EXOSC8, UGT1A6, PLA2G4A, PDGFRB, DLD, GSS, ITGB1, TIRAP, JAK3, IL2, TNFRSF13B, BTRC, PFKP, FYN, IFNA21, RELA, RBX1, MT-CO3, INSR, HLA-DQA1, MVB12A, NAGK, HDC, DVL2, ADCY3, PIP5K1B, MAP3K7, HLA-DRB5, MAPK14, KIR3DL1, CTH, CAB39L, GZMB, EIF4G2, AMPD3, FLT3LG, UROD, GOT2, SUCLG2, IRS2, STX5, NAGS, NFKB1, ILK, AKT3, PSMD14, ATP6V0D1, MAP2K1, LPCAT2, ALDH5A1, LSM7, LEPR, MYC, ASS1, PEX5, PLPP1, VDAC1, RASSF1, SEMA6D, NPY2R, POLE, SLC8A1, LAMC1, DPAGT1, ADH1A, YWHAQ, MAP2K5, B4GALT5, TCF7L2, ALDH7A1, RPL29, ULK2, CLDN18, RB1, ITPK1, HLA-DRB1, PLA2G12B, MAPK13, MAPK1, ABCB1, TRIM37, MAP2K6, ITGAV, NFATC4, CAMK2A, PRF1, PRKX, COX4I1, COX8C, WNT1, MMP7, F13B, PDE3B, EI24, DGKB, ADCY2, EHHADH, RFXANK, FGF16, CACNA1D, MMUT, MAPK3, ATP1A2, KIT, PLA2G1B, GFUS, AHCYL2, DNM2, IARS1, PRKACG, GSTA4, GNG3, UGT1A1, NUDT2, CTSK, PIK3R5, POLR1H, FMO5, EMD, WNT9A, SELL, CFL1, CYP2C9

Column: 12672_2025_2630_MOESM1_ESM.xls-table5-Unnamed_31
Genes (126): PRF1, PTGS2, ETS1, CHP2, MAPK3, MLYCD, CREB1, PIP5K1B, RPS6, NTHL1, AMPD2, TP53, CD40LG, MAP2K1, NFATC3, CHERP, STAG2, RPL28, RHOD, JAK3, ASAH1, MYL2, CER1, HLA-DRA, GSTA4, BDH2, GTF2E1, DAO, CHIT1, FLNC, FAS, ABL1, ITGB2, RFT1, ABCC1, RFC1, PLD1, SCNN1B, LAMA4, PSMB2, SLC8A1, UGT1A3, IFNA16, SLC11A2, VCAM1, UGT1A1, TARS2, COX6C, PRIM1, SHC4, C7, GSK3B, LAMC2, EHHADH, HRAS, DGKG, HLA-DQA2, NFKB1, IDH3G, CPEB1, SMURF2, NFKBIA, KRAS, OR5P3, AKT3, HLA-G, LCMT2, STX4, PIK3R5, WNT7B, LLGL1, AKR1B1, UGT2B4, COL2A1, NUMBL, IFNA6, VDAC2, UQCRQ, PIPOX, UGT1A10, HMGCS2, ADCY2, RXFP1, BPGM, CACNA1C, TCF7L2, FLT3, C8A, ATP6V1E2, WASF3, FBXW8, UGT1A5, RAC1, ABCC8, OGDHL, MAPK14, PIK3CA, ADCY1, IL13RA2, ASNS, CAMK2B, APOC3, GPX7, GRIA2, INPP5J, SESN2, CASP1, KDR, CFL2, FLT4, ITGA11, SUCLG2, CTH, C1GALT1C1, APOE, PLA2G5, HLA-DRB3, PHKB, TLR5, RRM1, CYP2C19, TNFRSF1B, PLK1, LPAR1, CDIPT, PC

Column: 12672_2025_2630_MOESM1_ESM.xls-table5-Unnamed_32
Genes (128): SOCS4, RAC1, ITGB1, RRM2, PIK3CB, AKR1A1, WNT7A, TPO, RFC3, OXCT2, IFNA7, PHKA2, PLA2G12B, PPAT, HSPA9, NME4, COL3A1, EGLN2, KRAS, UAP1, EIF4G1, MAP3K7, GNPTAB, ADCY1, OR6C1, PCK2, CARD18, ITGAV, VDAC3, FLNA, MT-CO3, ACOX2, COX15, ITGB3, RAB11FIP1, CYP2A6, ATM, CACNA1C, PSME1, MCHR1, WNT8A, MT-ATP6, IL22, MUC2, CDS1, PLA2G4B, DPM3, ATP6V1H, LAMA5, CTNNA1, NRAS, MAPK1, MAT2A, TCF7, IGLL1, CAMK2D, ATG4C, GNAS, TAF5, FASLG, TUBB2B, EGFR, UBE2E3, DOCK2, CFL1, SOS1, AKT1, STX19, ADCY4, SLC8A1, C7, HIF1A, COX5B, CR1, LLGL2, GPX6, SEPSECS, LSM8, MAML2, TNNI3, PLA2G4E, PLPP2, CD4, PIAS1, KIR3DL2, PRIM2, CYP26B1, MAPK3, ACOT8, IFNA17, ABCD2, HLA-DQA2, CPT1B, CYP2C19, TRMT11, DMD, NRG2, RPL27A, SETD1A, MYLK, DAO, SCNN1A, GRIA1, GLO1, UGT1A3, AMD1, EHHADH, GSTM4, SHC3, SMURF1, NFKBIB, INPP4B, UGT1A8, PAK6, SORD, CASP1, HLA-DPA1, GCDH, NOS1, E2F3, TGFB3, C6, ACO2, PLA2G12A, SMAD2, MAPK12, ACACA, C8G

Column: 12672_2025_2630_MOESM1_ESM.xls-table5-Unnamed_33
Genes (126): PIK3CD, ITPR3, GOT1, KDELR1, INPP5K, KAT2B, RPS6KA2, PSMC3, IL10, SELP, UGT1A7, TNFAIP3, RFC2, PHKA1, HLA-DQB1, MPST, PIP5K1C, IL6, ATG4D, FLT3, NFATC4, UBA52, PLXNA3, ACAP1, UBE2J2, KRAS, GUCY2D, GTF2I, TUBAL3, CREB3L3, KCNMB3, TUBA1B, FGFR3, CHP2, CAMK2G, RBX1, CACNA2D3, IL12A, PLA2G4B, ANAPC7, HMBS, MYC, GSK3B, ALDH7A1, PLCE1, EGLN3, JAK2, VTI1B, MAPK3, EP300, COL4A1, LAMB1, ASPA, WNT7B, PTPRB, C5, GMPPA, HMGCS1, GRIA3, GZMB, CYP2A7, VCL, MAOB, PQBP1, MT-ATP8, CIITA, VANGL2, COX4I1, CASP3, ACSM2A, LDHAL6B, PIK3CA, NME5, TAS2R43, PLD2, STAT5A, FGF10, CSNK2A2, SHC3, ACOX3, HSPA5, IFNA8, OR6C75, ENDOG, ATR, TRAF6, AKT3, AKT1, RELA, LSM1, RPS6KA1, AKT2, MCM4, DYNC2H1, DHRS9, CYP2C8, LEP, CACNA1F, ACAA1, WNT8B, MAPK1, ATP5F1D, FEN1, NFKBIA, DDOST, LPAR4, MTFMT, CD27, DGKA, ABCB6, UGT1A10, PCK1, FLT3LG, IL13RA1, CD40, GCDH, SMPD1, GSTM4, MAP2K1, ACSS3, BDKRB1, GCLC, ITGB2, RENBP, CYP2C19, C8B

Column: 12672_2025_2630_MOESM1_ESM.xls-table5-Unnamed_34
Genes (124): AICDA, PIK3R5, POLD4, LDHAL6A, DRD1, CD59, VAV1, IL4, GRIA2, SUGT1, MAPK1, CTNNB1, ABCB7, LCK, PSMB5, FLNB, PFKP, TAS2R40, SLC27A2, ACSM5, CYP2C8, FGF11, CACNA1G, CREB1, SESN3, PLA2G2F, E2F2, CACNA1D, OR10AG1, IL1A, MAPK14, C8G, CNTF, IRF3, GSTK1, KMT5C, PAK6, NME1, KRAS, RBMX, JAM2, ITGB3, ACOX3, CNOT6L, AGRN, CD74, MCM2, WNT2, CDKN2A, CPE, MGAT4B, SLC8A3, GRB2, WNT8A, ACACB, WNT2B, UGT1A10, BET1, TARS1, PCCA, NRAS, CTSH, FLOT2, CLDN17, ANAPC7, GSTM3, RPL30, PLA2G4E, AOC1, FCGR3B, BECN2, MAPK3, TRAF6, LDHA, RAC1, NGF, LHPP, COX6B1, DPYS, CP, ACTG1, MAOA, SYNJ1, PLA2G1B, PRKACA, FGFR1, SPN, ELANE, UGT1A6, GTF2H4, MYL5, NEFL, UGT1A8, ABL2, LIG1, UQCRQ, PLPP3, CD247, ADCY3, NFKB1, WNT5B, DYNC1H1, ARRB2, BMP8A, B4GALT6, CTLA4, CCL18, NCK1, XPC, IFNA10, STAG3, ALDH1B1, FLT3LG, LAMB2, ORC6, CHIA, DLL4, PTDSS2, ANAPC5, TYRP1, CHP2, RPS6KA3, CYP27A1, ALDH6A1

Column: 12672_2025_2630_MOESM1_ESM.xls-table5-Unnamed_35
Genes (123): OR6C76, INMT, CR2, SERPINA5, TYMP, TAS2R41, NFATC4, ACSL1, FGF12, NRAS, LSM4, TRAF3, PRKX, C8B, DARS1, UGT2A3, CCL17, AP1G1, NFKBIA, TCF7L2, EGF, PLCD4, EXOSC6, GNAI1, CLDN17, ITGB1, CCND1, DGAT1, HSPA4, ATP5PD, WNT3, CACNA2D2, NFKB1, PLCD3, GDF5, GRB2, RAC1, IKBKG, PIK3CB, DTYMK, XPA, TAT, FEN1, ANAPC5, WNT11, MAP2K7, KRAS, ASAP2, MUTYH, CBR1, SPTLC2, CAMK2A, OTUD5, ULK3, CYP2B6, AKT3, PGM2L1, L2HGDH, MAPK8, ABCA8, MAPK3, RUNX1, SHC3, TUBA3C, GRIA1, GRK7, TBPL1, ALDH2, ALG6, SLC8A1, RAET1L, PSME2, ACACB, PLA2G2F, ATP6V0D2, AKT2, ABL1, DCTN4, WNT8B, PRLR, CALML5, CTNNA2, MAPK12, ANAPC2, UGT1A7, PGR, GMPPB, PSENEN, SLC25A17, PIK3R5, TNFRSF1A, RPL36, CHEK2, ATIC, OLR1, MYC, ALDH7A1, HLA-DPB1, CPS1, LAMB3, ATG3, VTI1A, DRD2, LIPC, NPL, GNAQ, ATP5F1D, GSTM3, AP2A2, PTPRC, HLA-DQB1, IRS1, HIP1, IL5, HLA-DRB4, PRF1, SETD7, DNMT3L, GPX5, PIP5K1C, RASGRP3, CACNA1D, COL4A2

Column: 12672_2025_2630_MOESM1_ESM.xls-table5-Unnamed_36
Genes (122): SKP1, MPV17, P4HA3, FCGR2A, CACNA1S, NRAS, TSNARE1, SGCD, PIK3C3, TREX1, CCL20, MAPK8, DYNC1I2, NFAT5, LSM7, HLA-DRB5, APPL1, WNT2B, COX7A2L, PCYT2, CTPS1, NDUFA2, EDNRA, PSTPIP1, HLA-E, MIF, HARS2, EGF, RASSF5, PIK3CD, MAN2A2, GRK7, DGKI, HLA-DQA1, SELPLG, DLL3, ACAA1, HIBADH, GSTM2, TXNDC12, UGP2, CAMK2B, DRD3, MAPK1, TDO2, LIG1, BDNF, MYL2, WNT10B, CACNA1C, NTNG1, ARRB2, LAMC1, GTF2H3, ANAPC4, CHP2, CDKN1A, UBE2L3, PARD6B, WNT2, CYP2B6, PIK3R5, MAD1L1, ITPKA, EIF4E1B, RPS20, YWHAB, CNTFR, MAPK3, TRAF6, GAD2, ACACA, GTF2H2, UBE2QL1, DCLRE1C, DPYD, AP2A2, IFNA21, PRKACB, TAS2R39, FGG, ABCA4, APAF1, CD14, DNM3, PLA2G4B, UGT1A6, UGT1A8, NFATC3, BDKRB2, PARP1, IFNA13, PRKX, CPT2, OR6C70, SHC3, GABARAP, NFKBIB, SPTLC1, TUBB8, UGT1A4, SMAD2, COL4A4, C4B, SGK1, DAXX, PSMB4, FGF13, TOLLIP, FAS, ALDH3A1, SHC4, EIF4A3, SOS1, CAPN2, ALDH7A1, ATP6V0E1, AGL, CTSG, NME2, SLC8A1, IL10

Column: 12672_2025_2630_MOESM1_ESM.xls-table5-Unnamed_37
Genes (118): TUBA8, PIAS1, HLA-DRB4, NFKBIA, WNT3, CTNNB1, UGT2A3, MAPK1, RPS6KB1, PRKACG, GNAI2, OR5J2, CTSE, PLA2G2F, GSK3B, MT-ATP6, CBR3, PIK3C2B, DRD1, CDKN2A, ATP6V1C2, TGFB2, PAK1, FASLG, STK11, HAAO, STX8, MAPK3, UMPS, PKLR, NDUFA3, TAS2R14, DVL1, ALDH1B1, ACAA1, PSTK, MAPK14, ITGB4, SEM1, AKR1A1, CCL17, CAMK2A, POLA1, NFKB1, IKBKG, PIK3R5, ITGB3, MAD2L1, GSTM2, DGUOK, GPX1, CXCL11, COX7A2L, ATP1B4, CR1, LSM8, UGT1A5, TNNI3, LCLAT1, UGT1A7, RELA, DRD4, GALK2, COX5B, AKT3, DAPK3, LAMB4, PRKCZ, PIPOX, IL10, CHP2, NGFR, RPS19, CD55, DCTN1, CHRD, PRL, HLA-DRB3, MAN1A1, SEMA6A, CCL19, SSBP1, C4A, NSD3, CDS1, EGFR, GTF2H1, ATP5MC3, DKK2, NAA80, CPT2, TCF7L2, HLA-DRB1, HLA-DQA2, POLR1C, MCM3, P2RX7, MAGI1, CTSL, WNT5A, SMPD3, CAMK2D, PPP1R1A, GRB2, EARS2, LAMA4, ARRB1, EGF, SF3A3, ABCC8, CSK, ITGB2, JAK1, SOCS1, IFNA14, MAP2K6, IL1A, FHIT

Column: 12672_2025_2630_MOESM1_ESM.xls-table5-Unnamed_38
Genes (117): GFUS, PRKAG3, RPS6KB2, NFATC3, IFNA16, HLA-DRA, PRKX, RELA, INSR, DAPK2, GZMB, LAMA5, ENTPD8, DDX46, EHMT1, CREB5, WNT11, FLNC, NFKB1, MAN2A1, PSMC1, AGPAT3, CNOT9, GATM, SI, IKBKG, CTNND1, SMURF1, NFKBIB, KRAS, ITGB5, SOCS1, GNRHR, HLA-DQB1, IL18, ATP5MC3, CPT1B, CAMK2G, UGT2B17, WNT6, CCL21, UGT1A6, PPP1CC, ATP6V1C2, FAR1, HRAS, H4C15, GUCY1B1, LAPTM4A, ABCC10, RRM2, GPAT3, AKT1, ARRB1, SLC9A1, RPS18, ITPKB, CDH2, CACNA1F, BUB1, STX1B, UCK2, KYNU, LCP2, WNT5A, EIF4E2, CRK, UGT1A4, SH2B3, RAC1, KDSR, NFKBIE, MCM6, QARS1, NDUFA1, CDK7, MAPK1, AKR1B1, DYNC1I1, C6, HLA-F, ARAF, POLR3C, GNAI1, GNAS, UGT2A3, PIK3R5, TPO, HSPD1, KCNJ11, DUSP1, PNMT, DRD5, MYL10, PRKACA, SGCG, CYP2U1, HSD17B8, TGFB2, NRAS, CSNK2A1, TUBA4A, GPX2, PIK3C2G, RPS6KA1, CHP2, ACTB, ITGB4, AP2B1, MAPK12, TAB2, IFNA6, FGF19, FBP2, OR52A1, OXCT2, STK4

Column: 12672_2025_2630_MOESM1_ESM.xls-table5-Unnamed_39
Genes (114): MAPK3, FBXW11, PRKACB, NFKBIB, PIK3CG, GM2A, CAPN2, ALDH1A1, NCK2, AKR1C2, ST6GAL1, CYP2A13, KIR2DL5A, CSK, TLR7, HLA-DRB5, ITGB3, MAPK1, TNFRSF13B, RELA, DCTN4, RPS4X, HRAS, CREB5, GNAS, TK1, POLE2, PLA2G1B, UGT2A1, OR4M2, EPOR, CCL23, ARAF, STUB1, FLNA, UGT1A1, KLRK1, ANGPTL4, AKT1, PIP4K2A, EARS2, TGFB1, CTNNB1, NECTIN3, ITGB6, IFI30, GNAI2, NFKBIA, LIG1, GPX3, PLA2G2F, HLA-DPA1, DRD1, NME3, LSM4, C5AR1, MCM5, VEGFA, AGPAT4, DAPK1, ITPK1, SETDB1, DDX3X, PPP1CA, MAPK14, STX17, PRKACA, CALML3, JAM2, TRHR, TJP1, TNNC1, CAMK2B, PRF1, DLL1, HLA-E, MYL5, PRKAB2, CRKL, IKBKG, IFNE, PSMB7, DRD2, DAO, ABCB10, PGM1, CCND1, RELN, LDHAL6A, DUSP2, PFKM, CD8A, ATP5MC2, MMUT, CDKN1A, APC, AADAT, RBM25, CHP2, UGT8, LAMB1, CAPN1, KRAS, DCT, MGLL, CALML5, ALDH2, AKT3, NFAT5, AP2A1, CCL20, EGFR, ACOX1, RUNX1

Column: 12672_2025_2630_MOESM1_ESM.xls-table5-Unnamed_40
Genes (114): DRD5, GBE1, MAPK12, IL3RA, PLA2G2D, LTA4H, EEA1, AADAT, AXIN1, SGCA, H2AB3, CYP3A7, PIK3R5, ITGB5, BBC3, POLD1, GUCY1B1, ABCD1, CTLA4, TUBA1C, IRS4, CUL4A, CDKN2A, NFKB1, EP300, CMAS, LAMP1, CD8B, UBE2G2, CCND1, TGFB1, PIP4K2C, CCL22, TK2, CAMK2D, PTEN, MCCC2, ATP5MC1, OR51S1, TGFB2, CSF2RB, TCF7, ECI2, LPL, MAPK7, THBS1, IRS1, AKT2, PRKACG, ZBP1, RETSAT, EPRS1, FCGR3A, PLCG1, IKBKE, SRGAP3, IFNA7, PXN, WNT10B, TPH2, PGS1, CNOT1, POLR3G, FAS, IDH2, IFNG, MAPK8, UGT1A4, PRKAA2, CACNA1C, MYL2, ITGB7, LCMT1, VAV2, MAPK1, WNT6, CACNA2D2, PKM, MAPK3, YWHAB, STK36, MT-ATP8, CDIPT, TLR8, SLC27A2, RAC1, FLNB, PFKL, C5, NMUR2, CALML5, GNRH2, IL11, B4GALT3, ABCB9, PPP1CB, NRAS, LFNG, AQP2, IL2, GNAQ, PIK3C2A, ASAH2, GAB2, CSNK2A2, GPAT4, CAMK4, IL6, PRPF40A, AKR1C1, PSMC2, RELA, OTC, TCIRG1

Column: 12672_2025_2630_MOESM1_ESM.xls-table5-Unnamed_41
Genes (112): PKLR, APAF1, CXCL12, JAG1, PDE3B, PLCG2, CYP1A1, VEGFC, CPT1A, TRAF2, ACMSD, BCAT1, DECR2, CAPN1, LDHC, PTEN, ECI1, UGT1A9, RPS4Y1, AXIN2, HLA-DRB1, CCL19, IKBKG, CAMK2G, CCNA2, MYH9, CD40LG, FARS2, CUL4B, ITGAV, CNOT10, THOC3, EPAS1, ATP6V0E2, PIK3R1, ACTB, ACOT12, MYC, WNT5B, FGF20, MYL2, POLD2, POLR3D, VAPA, CBLB, PRKACB, GPX4, EGF, CACNA1S, YWHAB, MARCKSL1, POLR3F, PLA2G12A, CXCL10, MAPK3, GRK1, PIK3R3, L1CAM, IL3, SETD2, TGFB1, PSMB6, TPO, ALDH9A1, EP300, OR4N2, PTGES, TAF4B, SSTR2, NFKBIA, RAC1, HLA-DRB4, GRB2, AKT2, BDKRB1, CD247, GADD45A, DYNC2LI1, CDKN2B, BTRC, STK36, GUCY1A1, GNAS, NFKB1, RDH12, CTSO, ITPR1, PRKAB1, TNNI3, SGCB, LYPLA1, ATP5PB, HLA-DPB1, CSF2, RAPGEF3, UGT1A1, PRODH2, VAV2, CSF2RA, ITGB6, PGM3, UPP1, UGT1A3, ALG5, IFNA8, TRHR, GNRH1, UGT2B15, PRKACA, ABCA13, LPL, FASLG

Column: 12672_2025_2630_MOESM1_ESM.xls-table5-Unnamed_42
Genes (114): ACSL3, TH, MAPK1, ROCK2, ATP5PD, RELA, GZMB, ARHGDIA, ARAF, G6PC2, DKK4, IFNA10, LAMC2, PLA2G1B, UGT1A3, FABP1, PSMB8, MCM7, SNU13, GUCA1B, ITGB1, HLA-DRB4, CACNA1F, CLDN18, CCL16, FZD10, MYL5, ATP5F1E, PRKACA, CDH1, MAPK8, ATP6V1H, MYL10, RPS6KA1, EXOSC7, B4GALT2, BCL2, GSTM5, ARPC5L, MARS1, NCK2, NFKBIB, CDKN2A, MYLK, HLA-DRB3, PRKACB, MAML3, ERCC8, ITGB4, UBE2G1, PRKG1, GPX5, PRKAA2, ABCA9, SCP2, TNFRSF10B, GNPDA1, TGFB2, KRAS, LRAT, FOXO3, ALDH3A2, PCK2, AUH, CCR10, SSTR3, AKT3, ITPR2, GAPDH, PLD1, C4BPB, SOS1, UGT2A1, GPX1, PRKAA1, CYP3A7, PIP4K2C, HLA-DRA, IDH1, RIPK3, PIK3R2, MYC, PTK2B, PIK3R3, CALML3, CSF1R, POLE, PRKACG, HRAS, IL23R, AGTR1, INSR, CASP8, TCF7L1, EGFR, SETDB2, CARD9, CFL2, OAT, EDNRB, PPP2CB, RPS5, AREG, PRUNE1, APAF1, GGA2, HLA-DPA1, HLA-DQA1, TAS2R38, INSRR, ITGB7, BDNF, CYP1B1, GLI1

Column: 12672_2025_2630_MOESM1_ESM.xls-table5-Unnamed_43
Genes (108): ENO3, CSF3, FOXO3, IFNB1, BUB1, CPT1C, TGFB2, HLA-DRB4, FCGR2B, SMO, MGAT5B, PSMA6, AP2A1, PRKAA1, STS, CTSV, ADPRM, PKM, DDB2, HACL1, DHH, CD4, WNT5B, NFKBIA, MYH10, PRPF40B, ENDOD1, RDH11, PDGFA, PHKB, MYH11, CPT1A, SMURF1, ARPC5L, FAH, RAB5A, MAPK8, RPL22L1, NFAT5, HDAC1, CD40, PLA2G2D, MINPP1, LAMC2, CFL1, HLA-DQA2, ITGAV, COX5A, UGT1A3, KRAS, TCF7, PLOD3, SSTR1, RUNX1T1, TICAM1, CSNK2B, GNAS, TGFB1, VEGFB, PRKACG, MYL5, GANC, CDC23, ABCB5, PPP2CA, CSF2, STAT5B, ADCY4, ATP6V1E2, ARHGAP5, COX4I1, TUBB1, BCAT2, CAMK2A, LSM3, GNB1, MADCAM1, OR52R1, ACSL4, DAG1, CDK4, TAB2, VCL, MAP3K14, PIK3R5, ARHGDIB, CCNH, CKM, CYP3A43, EGFR, OPLAH, IFNA13, NRAS, DGKQ, HLA-DRB1, PNPLA3, PRKG2, SOS1, C4BPA, PRKACB, UGT1A10, GPX1, GMPPA, NFATC2, TGFBR2, UBE2I, MAPK1, CAD

Column: 12672_2025_2630_MOESM1_ESM.xls-table5-Unnamed_44
Genes (109): UGT1A8, HLA-DQB1, PIP5K1C, PRKACA, UGT1A5, C4B, GSTM5, TAS2R20, CTNNA2, PLD1, CDS2, PIK3CG, VEGFA, TNNC1, CALM3, UBA7, GCLM, GPI, SH3GLB1, GNAS, HDAC2, GTSE1, STRADA, MAPK1, TP53, CDIPT, NFATC1, NRAS, ITGAV, ATP1A1, HCLS1, ECSIT, CMPK2, PPP2R1A, PRKACG, MAPKAPK3, ITGB1, GTF2H4, CD55, CIITA, CHUK, FZD5, HLA-DRB5, ACTG1, HLA-DRA, PDGFC, PDE3A, PHKA2, DYNC1LI1, SOCS1, BCAR1, SOCS3, CYP4A22, PAK5, ARHGEF4, SYMPK, CCL21, BCKDHA, MYC, PCK1, RPL26L1, GUCA1A, HLA-DPB1, NSD1, HRAS, TGFBR1, RELA, HSD17B10, MAPK14, CAMK2B, APC, SOS1, AP3M1, TGFB1, GNAI3, PDE4B, CBL, GSTK1, NFKBIE, DIS3, TCIRG1, LSM2, PLPP1, UGT2A1, ENO2, PSMA7, GRB2, IL33, BCL2, APAF1, PRLR, MAPK3, PIAS1, IRF3, PTPRZ1, PCK2, ACY1, IL4, IPPK, GNAI1, CAMK2A, NDUFA2, G6PC1, CSF1R, ABCG5, CES1, ALG9, PLD2, CHEK1

Column: 12672_2025_2630_MOESM1_ESM.xls-table5-Unnamed_45
Genes (111): IFNA14, POLR1E, NCSTN, DGKQ, SRSF8, PGAM4, SAT2, TNF, GPX2, NDUFA3, TNFRSF13C, INPP4B, BCL2L1, MAPK3, TCF7L2, WNT16, PDE4C, CACNA2D4, UBA1, STAT5A, CTSC, H4C14, LCK, PIPOX, GNAI3, UNC5A, IRS4, HLA-DRB3, PIK3R5, MCCC1, TPM4, UGT1A9, ATP6V0D2, PLCB2, FH, PRKX, TGFBR2, UGP2, CDKN2A, CACNA2D2, SHC3, EZR, FBXO5, UGT1A10, ITGB5, PLPP2, CNTN1, MYL10, VPS4A, GLI1, PIK3R3, MAPK1, GMPPB, SOX17, CD3D, ITGB1, HLA-DQA1, IKBKG, LAMB2, UQCRHL, ATP6V1D, CTNNB1, PHKA1, FGF9, PDGFB, MOGS, RELA, PRKACB, APH1A, ABCG8, MAPK12, KRAS, PLA2G12A, RAB5C, FABP4, UBE2H, SIAH1, PSMB1, TAS2R50, TP53, RPS6, E2F3, ENO3, CAMK2D, PYCARD, PLA2G1B, GGT6, ID3, CDC42, SRD5A2, OR51F2, PRL, CCND1, ARAF, PRKG2, MET, PEX1, LAMA2, C4A, HLA-DRB5, IL5, CYP2A6, PIK3CA, SOCS3, CCL23, ITPR1, IFIH1, GTF2H3, WEE2, TGFB3, UGT1A7

Column: 12672_2025_2630_MOESM1_ESM.xls-table5-Unnamed_46
Genes (102): PIK3CB, GNAO1, IL13RA1, SGO1, ATP4B, SRD5A1, CDS2, CLDN16, MAPK1, CTNND1, DTX4, PSMA8, PAK6, PLD2, PDE3B, EP300, IFNA16, CACNA1S, ANPEP, SUFU, MCM2, IKBKG, GPX3, IL22RA2, KCNMB2, KRAS, GNAI2, FGF8, H2BC3, UBE2J2, VEGFA, NT5C1A, ENO2, LAMB4, UGT1A8, VEGFD, NAT2, AGPAT1, IFNA5, CSNK2A1, CAMK2B, ACTB, TIAM1, MAP3K14, ARFGAP3, CSF2RB, DGKB, CD3E, ITGB6, PGM1, GNA15, FOXO3, CSF1, POLR3GL, FOXO1, PRPH2, ACTC1, TAS2R45, DUSP7, VEGFC, PIK3R1, MAPK14, NUDT12, BDKRB2, SMAD5, UQCRQ, OR13H1, MYL10, STK11, ALDH9A1, IL18, C5AR1, CCNA1, CDKN1B, ADH7, CCND1, RAC1, HRAS, FUT8, CYP2A7, SLC25A6, LAMB2, CPT1C, HLA-DQA2, RPLP2, TCF7L1, IGSF5, NDUFA1, PIK3R5, GSTA1, SEC61A2, GBA1, PKP2, ARHGEF2, NLGN2, ARNT, SF3A2, IL10, SOS2, PIK3CA, E2F2, PRKCB

Column: 12672_2025_2630_MOESM1_ESM.xls-table5-Unnamed_47
Genes (97): COX7B2, RND1, VEGFB, SMNDC1, IFNA4, FARP2, ARPC1A, PIK3CB, MFNG, BIRC2, UGT1A7, HLA-F, PRKACA, HBEGF, ABCD4, DGKG, RPL22, HLA-DRB3, RAF1, CFH, PTTG1, PTPN11, CLDN23, UTS2R, RELA, CSNK2A2, DNAI1, PIK3R2, IL1B, HLA-DQB1, CNOT6, TAS2R8, ITPR2, CAMK2G, GGT7, PPARA, IKBKG, OR9K2, AP3D1, POLR3A, BMP4, SPP1, CYP3A43, CCL22, NFATC4, H2AX, CSF1, TGFBR1, ATP6V0E1, TUBA3D, MGAT1, RBX1, TPR, GPX4, ITPR1, TNFRSF10A, PRKX, GNA11, PIK3R5, ASH1L, ARAF, CDKN1A, PDE4A, PPP3CB, KIR2DL5A, CSH1, DGKB, MAPK8, SOS1, DNM2, PAK1, SKP1, UGT1A6, CALML3, UQCRHL, CTNNA1, ATP5F1D, IL6, DDIT4, FABP2, AGPAT2, PDGFRA, ATP6V1A, PIK3CA, ITGB7, ADCY8, ATP6V1D, PIK3R3, CYP4A22, UGT2B10, FGF7, CD82, ALDH3A2, ADH6, MAPK12, ACTG1, PIK3CD

Column: 12672_2025_2630_MOESM1_ESM.xls-table5-Unnamed_48
Genes (96): CAMK2D, SUFU, FST, PCK1, GSTO2, IRS2, BCAS2, ATP1A3, RPL23A, CYP7B1, FAS, DCT, HSPA6, LAMB3, ABCD3, KLRC3, YES1, IFNA2, PYDC1, BCL2, KRAS, CDH2, ATP6V1C2, PRKCA, CALML5, TRAF2, GNAI1, UGT2B7, ADAR, MYC, CCND1, ITPR2, GNG13, PTEN, VDAC1, HRAS, DGKA, TP53, LDHB, CAMK2A, NRXN3, CD3G, CALM3, HLA-E, HLA-DRB1, NUDT2, TGFB2, H2AZ1, CYP4F3, RELA, DCTD, TLR4, PIK3CD, IKBKG, CDC27, BCL2L1, EGF, CEL, NFATC4, NCK2, MAPK14, PIK3CB, MAPK1, CKMT1B, PRKACB, PRKACG, PIK3CA, DHRS4, CACNA2D4, DUSP5, CFB, GSTA2, IL3RA, EZR, TGFBR2, PLA2G1B, ATP4A, COL11A1, SLC25A5, TRAF6, CALML3, PRLR, BDKRB1, TAS2R46, PLCB1, APAF1, ITGAV, HSPA8, FGF6, CSNK2B, RBPJL, PLCG1, DGKG, GSTA1, CD164, VEGFC

Column: 12672_2025_2630_MOESM1_ESM.xls-table5-Unnamed_49
Genes (96): CSF3R, TAS2R7, UGT2B4, FGF23, RAF1, AXIN1, TNFRSF10D, VPS36, ALDH1A3, ADAM10, BMP2, GJD2, RPL18, HLA-DRB4, MET, LAMC1, GAPDH, PLA2G4E, IFNGR2, CXCL12, LAMC3, DUSP6, TGFBR1, ADCY9, CYP1A1, PLCG2, CDC27, G6PC2, CAMK2G, CDKN1B, FADD, SCP2, GNA12, CSNK1A1, ATP6V1H, PIK3R3, ARF6, UGT1A9, PRKX, IL3, IFITM1, APC, ALDH3A1, CDK6, CALM3, PTK2B, HRAS, VDAC2, ITGB1, FBXW11, GGT5, PPP3CA, TCF7L2, PLPP3, LSM2, H2BC5, CPB2, MYBPC3, STAT5B, TCF7L1, GMPR2, CTNNA3, PIK3CB, MAPK12, NCBP2, VEGFB, ALCAM, TNNC1, CBLC, PEX11B, PITX2, TRAF6, GPAT2, HLA-DRA, FASLG, PRL, TUBB6, PYCR3, BDKRB2, CAMK2B, RIGI, ATP5F1A, POLR2B, CDC25B, SORT1, MAGI3, MAPK1, CDK2, FGF5, DGKI, CD40LG, TGFB1, TGFBR2, CCNA1, PRKAB2, UGT1A6

Column: 12672_2025_2630_MOESM1_ESM.xls-table5-Unnamed_50
Genes (96): VDAC1, TNFRSF14, G6PD, CD4, PRKACG, PPP1R12B, TRAF6, ATF6, DUSP3, COL11A2, TPM4, LIPF, PPARA, CCND1, ATP1A2, ALDH3B1, SLIT1, CSF2, PLCB2, MAVS, ATP5PF, RPL18A, ARPC5L, PRKCB, ARAF, CHEK1, TAS2R13, POLR2A, CDC25C, NPBWR2, GLI2, PLCE1, HSP90AA1, DCP2, CD46, PTPRM, PLCZ1, GNAI2, CD59, PDE6C, PARD6B, IFNA1, C2, LAMA3, ITGA10, UBE2L3, WAS, TPM3, EP300, CHRM1, CSNK1D, UCK1, TCF7L1, MSH2, LAMC1, PIK3CD, GNAI3, MAOB, RBX1, NGF, NFATC4, PIK3CG, UGT1A5, GAMT, PLCG1, DGKA, PPP2R1B, NCK1, ATP6V1E1, CDK4, TGFB3, AKR1D1, BMP2, PRPH, COL1A1, FGF18, SLC25A4, PRPF8, SELE, IL4, GNA13, HGSNAT, RELA, CYP1A2, PIAS4, CAMK2D, GAA, NFKB1, MAP3K2, PRKAB1, PEX19, LCP2, NFATC3, CALML3, LTC4S, TJP1

Column: 12672_2025_2630_MOESM1_ESM.xls-table5-Unnamed_51
Genes (93): TAS2R19, MET, LAMA4, THBS3, GPI, CBLC, SESN1, ADCY6, CSNK1E, NECTIN4, PLCG1, RAB31, ECH1, FCGR2C, DGKI, RPL19, IL5, MAPKAPK2, EGFR, CLDN16, TP53, ODC1, TGFBR2, PIK3CG, ATP5ME, GLI2, AXIN2, PLCZ1, SLIT3, KLRD1, CD8A, KIR2DL1, CCND1, GNA11, PIK3R5, NPBWR1, AQP7, CD9, BMP7, LAMA2, CRK, ATP5PF, ARAF, NHLRC1, PROS1, UQCRB, TUBB, PIK3R1, SGCD, TNFRSF10B, PYCARD, GSTK1, COX7A2L, HSPD1, VDAC2, APC, CDC42, PDGFD, ALDH3B2, HLA-DPA1, GRK1, H3-3B, FZR1, RELA, IRAK4, TGFB2, ITGA10, ADCY8, IFNE, DERL1, DCK, ATP6V1B2, CDC25A, ADH7, IRS2, DDX3Y, PRODH, PLCG2, ACTC1, PRKAA2, ABCA2, HSD17B12, UGT2B17, VDAC3, TGFB3, PPARD, PI4KB, CCL4L2, GSTA2, CAMK2G, GGT6, CALML5, PDE6D

Column: 12672_2025_2630_MOESM1_ESM.xls-table5-Unnamed_52
Genes (96): MAOA, CDK4, UGT2B15, TGFB3, CDC6, SERPINF2, PDE4D, CSK, ALDH9A1, ACTG1, POLR2D, CXCL8, STAT5B, CHRM2, ATP6V1B1, EXOSC9, ADH6, PLIN1, IDH2, HLA-DRB1, NFATC3, CDC20, NRG4, FGF3, PHOSPHO1, PIK3CA, SGCG, OR51B5, MET, CYCS, IDE, PTCH1, PLCB2, CCL24, E2F3, SGCD, PRKCG, ALYREF, TUBB2B, CD8A, PLCG2, TBK1, NFKBIB, PLA2G4E, TGFBR1, RPL21, KRAS, CLCF1, SHC1, ADCY1, CBLC, ADCY9, TAB2, RALGDS, PTK2B, YWHAZ, GLI3, PIK3R3, TRAF6, AKR1C2, LAMA5, ADCY3, NFATC2, CD40, PIK3R1, DNASE2B, TNFRSF10C, PAK5, ALDH4A1, AMHR2, IFNE, ADCY7, SH2B2, HLA-DRB5, TAS2R10, HRAS, VDAC3, UGT2B10, TGFB1, UGT2B17, PIP5K1C, SDHA, PIK3CG, RELA, PIK3R2, COX6A2, CD8B, CLDN23, THBS2, C1S, PRKAA1, BTRC, GGT7, PRLHR, UBE2N, RAB11A

Column: 12672_2025_2630_MOESM1_ESM.xls-table5-Unnamed_53
Genes (95): DDX39B, NFATC1, GGT5, TAS2R31, C3, MYH3, PRKCB, YWHAZ, CD6, CALML3, ALDH3A2, UGT2B7, PTCH1, LCLAT1, ADCY8, SEC61A1, FYN, MAPK8, TRAF6, SPHK2, UBE4B, ATP6V1A, ATP5MC3, UQCRQ, PROC, CYP4A22, PDE6A, CDC20, PIK3R2, KLRC1, SERPINE1, PRKX, PLCB1, GNAI1, CSF2RB, NFKBIA, SDHA, INPP5E, LTA, PRKCD, CSH1, CD8B, HLA-DRA, LAMB1, HSP90AA1, ITPR1, TGFB3, GLI3, CRKL, RPS3A, POLR2C, NLRC4, NTN1, TRAF5, SLC9A6, CACNA2D4, FGF4, ACTB, PDGFC, TP53, CCND1, PIK3C3, HRAS, STAT5A, PIK3CB, OSMR, SGCG, CKMT2, AKR1C1, HLA-DPB1, SRC, RHOH, PIK3CG, RAP1A, IFNG, DUSP4, AGA, MAP3K14, LTBP1, MAPK9, UGT2B15, AOX1, GSK3B, RALB, UGT2A1, STING1, PAK5, CDH1, EXOSC10, IDH1, OR10J5, SGCA, TOMM40, THBS1, SOCS3

Column: 12672_2025_2630_MOESM1_ESM.xls-table5-Unnamed_54
Genes (91): ALDH3A1, RAF1, CSF2RA, PAK1, PLCG1, HPGDS, IL20, ALDH1A2, CHMP4A, LEFTY1, ATP5MC2, TRAF3, FLOT1, WNT16, SLC18A1, ATP5F1D, C1QB, PRIM1, EDC3, TPM4, TRADD, GNAI2, KRAS, CCND1, AP3M2, CWC15, UGT2B4, ATP6V1E1, CD44, FABP3, IL1B, KIR3DL3, RAPGEF3, MYBPC3, MSH3, IL12B, VWF, OCRL, GALM, ITPR2, MYH7B, LAMA4, BMP8B, ARAF, CLDN17, BCL2L1, TJP1, CYP1A1, ADCY6, MAPK8, INPP5D, IFNGR1, PYCR2, SKP1, POLR3A, E2F2, SOS2, YWHAH, DHRS4, ATP6V1C1, MGRN1, PLN, GSK3B, CHP1, FGA, CALML3, RPL10A, HSPB1, TCIRG1, IL1RAP, COL1A2, TP53, OCLN, BUB3, CCL16, CACNG5, SGCA, LCK, PIM1, FGF1, PIK3C2B, TAFAZZIN, PIK3R1, PRKCA, IL3, NPFFR2, UCK1, MYH2, ITGA8, PTEN, RAP1A

Column: 12672_2025_2630_MOESM1_ESM.xls-table5-Unnamed_55
Genes (87): ZYX, SERPINE1, RPS27L, CACNG4, YWHAZ, ACTC1, FGF2, UGT2B17, OR2H1, ADCY7, CCND2, EGFR, MAPK10, PIK3R3, CAMK4, PIK3R5, MYH4, SGCB, PRIM2, UPB1, DCPS, ITGA8, PDGFC, UGT1A5, KRAS, PIK3CD, PLA2G2C, RALA, ACSL5, FBXW11, TRAF2, AMH, KLRC2, IL1B, ODC1, CALM3, SLC18A2, GPAT3, COXFA4L2, PIK3C2G, VEGFA, PIK3R2, H2AC12, LAMA5, MAPK14, SYK, RBX1, L1CAM, CRK, ADCY9, PLCG2, ATP6V0D2, ADAM10, LRRC4C, HLA-DRB3, WNT16, TAB2, IGSF5, GUCY1A2, TP53, FABP5, GNPAT, CDKN2B, TAAR6, ADH7, ALDOA, CD7, PDCD6IP, DNAH1, ADCY2, ATP6V0C, DDX23, HLA-DQA1, PI4KA, CYP3A43, IL6, PLCB3, TPM3, CDC42, ITGA10, CCNE2, BDKRB1, HSP90B1, MET, HCK, PIK3CA, TGFB2
